Paper: PMC4875670
Source: Rummagene, which extracts columns of genes from supplementary tables. Genes are given as human symbols even where the study used another organism, and not in the table's order.

Column: 12906_2016_1115_MOESM4_ESM.xls-Results-Unnamed_2; 12906_2016_1115_MOESM4_ESM.xls-Plan1-Unnamed_2; 12906_2016_1115_MOESM4_ESM.xls-Plan2-Unnamed_2
Genes (7): ITPR1, BEX3, ANXA1, GAPDH, ACTB, TCEA1, CD55
